Paper: PMC8950237
Gene lists read by software from the paper's tables and supplementary files (Rummagene). Names were converted to human gene symbols, whatever the organism studied; row order is not kept.

Column: jpm-12-00476.nxml--Biomarkers
Caption: results of the intercorrelation matrix between psychiatric rating scales and biomarkers are presented in **Table 4**  Intercorrelation matrix between psychopathology rating scales and biomarkersCRPGM-CSFTLR4FBXW7CD17IL-6IL-10B-ENMOREP2KOR
Genes (7): IL10, IL6, CRP, OPRM1, OPRK1, FBXW7, TLR4
